Paper: PMC12729514
Gene lists read by software from the paper's tables and supplementary files (Rummagene). Names were converted to human gene symbols, whatever the organism studied; row order is not kept.

Column: antioxidants-14-01459.nxml-Table_2-Gene
Genes (5): CAT GAPDH GPX2 SOD1 TJP1
